Paper: PMC11339988
Gene lists read by software from the paper's tables and supplementary files (Rummagene). Names were converted to human gene symbols, whatever the organism studied; row order is not kept.

Column: ao4c04100.nxml-Table_3-gene
Genes (10): G6PD, NRBP2, GAMT, ATG12, FST, PDX1, TSPAN8, ANXA1, CDX1, FYN

Column: ao4c04100.nxml-Table_4-gene
Genes (5): SH3GL1, TUBA1B, OTUD1, RLIM, PSMA3

Column: ao4c04100_si_001.xlsx-SuppTable_1-Unnamed_1
Genes (281): EIF5B, ZNF267, AP5M1, NEDD4, DST, WBP1L, KTN1, PHF3, LIMCH1, RBBP8, EEA1, BRMS1L, LYRM7, SEMA3C, IFT80, SUZ12, MAGEA6, PMS1, SLC46A3, BDP1, TUT7, FER, TRIP11, ZHX1, APC, FPGT, MPHOSPH10, RLIG1, STEAP2, DSP, FAM76B, TRIM23, USP15, ZNF644, GAGE12I, LYSMD3, DMXL1, PIK3C2A, SOCS4, CHD9, ZNF638, LTN1, NBN, ERBIN, ZNF721, CEP70, OTUD6B, FUBP1, SCAF11, N4BP2, PFKP, SUCLA2, SUB1, RALGAPA1, ZNF420, ECHDC1, PHIP, FZD3, RESF1, C21orf91, NSRP1, SEC14L2, PDE3B, UBLCP1, CFH, PRRG1, MAP9, SORBS3, PPIP5K2, SKIC3, TMEM106B, EXOC5, GPX5, TUT4, CEP295, NKX3-1, YES1, LIMK2, SENP6, SREK1, UGT2B11, CCDC82, HAUS3, METTL4, CFAP97, SLC28A1, UGGT2, GOLGA4, ZFY, ACADM, KLK3, ZNF33A, BRWD1, STAG2, VPS37A, CEP162, CEP350, COIL, REV3L, PCDH7, SHOC2, AGL, AP1AR, ACOT7, CPQ, VPS13C, PCMTD1, IFT88, ARID4A, TCEAL9, AHCTF1, ALCAM, MAP4K5, NIN, AKR1C1, TCAIM, HECTD2, CAMK2G, CTSK, ARHGAP35, GORAB, CCAR1, ATP11B, ORC4, BORCS7, NOL8, NRIP1, GULP1, DCUN1D4, UBR3, CISD1, POLK, GBP3, ATF2, ERCC1, ZDHHC20, CD2AP, SEC62, PKM, VAMP4, ASF1A, UBE2V2, NEDD1, NAMPT, CHM, PPP2R5B, ABCA5, ARID4B, UACA, PLS1, FAM135A, PROCR, ATP11C, WBP4, GABPA, STXBP3, BLTP1, ZBTB6, HACE1, SYNE2, ABL1, ACTN4, PTHLH, EXPH5, PEX3, SMARCAD1, RAB11FIP2, MOSPD2, SSB, SGMS2, TRPS1, ZNF449, LRRC49, CETN3, CFHR1, ACSM3, SLC4A7, SLK, MDFI, NPAT, PPIL4, MYBPC1, TPR, WASHC4, LRRC40, RB1CC1, PCF11, MOB1B, CD151, ACSL3, NIPBL, MBLAC2, BCAP31, HAS3, RPAP3, CCDC112, ZBTB1, GPKOW, EGFR, GOLGB1, KATNAL2, ZRANB2, RAB18, CHD1, ACE, EEF1E1, UFL1, IBTK, FGD4, TRAPPC13, ZFYVE16, VPS13A, PYGB, OSGIN2, CCDC66, BRD10, FNDC3A, SERPINB3, DGKH, FCHO2, PRPF40A, RND3, AKAP11, SLC35A3, RO60, ATOSB, PCM1, ZBTB33, ATRX, CDC14A, CHIC1, TMED5, BICD2, MBNL2, TTC33, BOD1L1, MANEA, PRELID3B, CLASP2, ZDHHC17, MPDZ, IFT81, RBM18, TSPO, LARGE2, EMC2, ARHGAP12, PHLDB3, CCPG1, PTBP2, GOLM1, TMF1, NEK1, MIER3, ZNF254, SCLT1, CWF19L2, HYCC2, WRN, STIL, ACAP2, LIG4, DMXL2, ZBTB11, ZNF146, SCYL2, TMX3, GNPDA2, ACADSB, DHRS1, TRIM21, CCDC186, OPA1, NKTR, DNTTIP2, SCN1B, ZNF451, DEPTOR, MCOLN3, CTSO, ZNF138

Column: ao4c04100_si_001.xlsx-SuppTable2-Unnamed_3
Genes (753): RFX5, SOD1, ZMIZ2, IPMK, FBXW7, LRPPRC, SLPI, ILK, HINT1, KIF20A, PRKG2, PAK2, COMMD1, SPHK2, SHC1, TIMD4, SOX11, EAF2, ERC1, CEBPA, GNL3, RASSF1, AZIN1, TRIM7, STX6, USP29, BRIP1, YES1, CSDE1, TUBA4A, HIPK3, SETD2, BLM, AGER, RORC, CARD8, MAPKAP1, MARCO, HIF1AN, THRAP3, TUBB8, SIK1, CCT3, SNIP1, PRNP, PPP1CA, CUL3, HAX1, VIM, PRKACA, PSMA3, HSPA5, NTRK2, ATF2, FBXL8, CSE1L, MACROH2A1, NUDC, ITGB3, CDKN1B, ESRRB, LRP6, FEN1, ESR2, TP63, UBTD1, ADRB1, WWC1, MAX, PNRC2, NAT10, PSMD2, RALY, CEP63, WSB1, ATF4, PCBP2, PABPN1, TRAF5, RIF1, EIF3J, TIAM1, GORAB, TUBA3C, ARRDC3, CD274, ULK3, TUBB6, AREG, EIF3F, CPSF1, EFNB1, CD247, PSME3, C20orf204, HECTD4, ATAD5, SIRT6, EIF3E, PPP2R2A, PLAT, IRGM, USP18, PEA15, RSL1D1, FANCA, KMT5A, DUSP3, LAMP2, VPS72, ITGB1, PEBP1, MMP13, LIMD1, PPDPF, RANGAP1, YEATS4, PTPN13, PTBP2, EIF4E, CEP20, ZFP36, KDM4C, BTG3, MLST8, PITX3, ZMYND8, DNAJC27, SKP1, EPM2A, DNMT3A, LRRK2, CCT4, PPARD, HEXIM1, NCOA2, RAN, B4GALT1, ST13, MBNL3, DAB2IP, PLK2, MOB1B, PIK3CG, TRIM33, KPNB1, EIF3H, EIF4B, BCL9, NXF1, PRC1, ZC3H12A, SIRT7, TUBA8, GZMM, RUNX1, ODF2, TRIM39, EIF3B, COPS6, XPO1, NBN, DTL, SGO2, RHOBTB3, PAQR3, MIB1, HEATR1, HIF1A, RCHY1, FLNA, G3BP1, SEL1L, EIF3G, ESRP1, RAF1, TNRC6A, SORBS3, NCOA3, SMAD7, UBC, APOH, DUSP9, MAP3K2, MAPK12, CCT2, SMYD3, CSNK2A1, HDAC6, PRKAB1, SH3GL1, MAP2K5, TIMELESS, FBXO7, TNIP2, TUBA1A, MUC1, TROAP, METTL16, MOB1A, PER2, MYC, PFDN5, BAG2, PARD6A, PRDM1, PRKAA2, GATA3, TUBA1B, TAOK2, SIRT1, ANKHD1, PTPRR, FBXW8, BICD2, TRIP12, BRCA1, ZMAT3, PSMA7, CUL4B, STK38L, PCBP1, TAB3, PIM2, EPB41L3, SPRED1, RBM3, HNRNPC, MCM7, SOCS1, GRIN1, ZFP36L1, RASA1, SERPINH1, TTC5, MAPK11, TDG, IRAK1, TUBB4A, FERMT2, FBXO4, USP13, DCAF13, NQO1, PLK1, PIN1, STYK1, L3MBTL2, DNAAF4, TNIK, GSK3B, PARK7, USP21, SPOP, HNRNPL, KDM3A, SFPQ, FAT1, HSP90B1, CSNK1G1, DCC, NR1I3, MTBP, MKNK1, HTR1D, ZBTB17, TET1, TESC, TPX2, DKK3, DDX6, CEP192, MAPK7, SENP1, KMT2D, TUBB, PPP2R1A, USP17L2, DAP3, RBM10, HDAC5, TXNDC9, EXOSC10, CTHRC1, CBFA2T3, KAT5, DDB2, BAMBI, ID1, FOXN3, SRSF3, EIF4G1, FHL1, PRMT5, CCT6B, UBE2S, PRMT6, LMNA, DNAJC5, AHSA1, BTRC, PPP2R5A, CSNK2A2, TGIF1, PSMD14, TAGLN, WDR77, NCAM1, NDUFB2, CAMK2B, FLOT1, DYRK2, HOXA5, THRA, TRRAP, GCN1, USP49, SRSF1, RANBP1, USP36, CDKN1A, PARN, HSPBP1, EIF4EBP1, ANXA1, MVP, KRAS, KRT10, BAP1, DACH1, NOX4, BIN1, RBM33, RICTOR, MIIP, ABRAXAS2, CRY2, FSCN1, TUBB2A, PRKG1, TUBB4B, MCM8, RUNX3, PARD6G, NEDD9, KRT17, CDH13, FBXO31, NUMB, ARHGAP10, PTPN7, HIPK1, ERBB4, CALR, DYSF, EPHA2, ARNT, USP53, BCR, TGFB1I1, DNAJB4, H2AX, USP48, FAF2, PARD6B, TIAL1, TFDP1, RIPK2, TRIM32, CLU, IK, HSP90AA1, OTULIN, YTHDF2, CCS, PADI4, TPT1, YTHDF1, GSPT1, RPAP3, FRY, CHD3, USP38, ATR, IKBKB, BAG1, CDKN2A, UBXN7, PRDX4, ANKHD1-EIF4EBP3, ANLN, ATOH8, PPP1CB, UBE2D2, APBB2, PTBP1, LARP6, CDCA2, VPS4A, RPS14, TRIM6, TRAF4, NEK1, CAPNS1, UBB, TIPARP, VDR, STK11, FBXO44, BLOC1S2, MAP2K2, PRKCI, AURKB, PTGES3, KHDRBS1, FBXO32, CRP, SLC9A3, CGAS, BCL6, GLRX3, TCEA1, CCNE1, WASL, HSPB8, ELL, SPDYA, RSF1, RUVBL2, CAPRIN1, BCLAF1, CAND1, HDAC8, MAP3K11, MYH9, NDUFA13, CCNF, SEH1L, NAA10, PPP2R5D, TCP1, PPP1R10, LAMTOR5, PALB2, TCL1A, CYLD, ANK3, CCT5, PIM1, KDM4D, MCM2, MXD1, PUM1, PARP10, PRR5, KHDC3L, TJP2, ZNF652, HIF3A, FBXL5, TRIM29, PPM1G, CUL9, IKBKG, OTUB1, FABP4, TACC3, DYNLL1, GNAQ, CCT6A, LARP1, TRIM71, ZFHX3, OOEP, RANBP3, CDK9, ZNF582, OTUD4, S100A10, FXR1, NCOR2, CTNNB1, ZBTB4, STUB1, RPS6KA3, MTOR, WDR82, APPL1, MYCBP2, PIK3R1, CDK5, EIF3C, SAP30, MED1, LAMTOR1, SKP2, SENP8, FBXO16, CD24, CUL4A, VHL, CUL1, WWP2, PABPC1, TRIP13, USP51, MT-ND2, MSI2, DDB1, CDC6, HNRNPM, MKNK2, DAXX, MCM5, RPL11, UVSSA, SEPTIN9, MYH10, LRP5, SOCS2, EGLN1, ARRB2, CCT8, MYSM1, APPBP2, IPO7, FGFR2, F7, ALDOA, ZNF746, TANK, ELANE, CKS2, CPSF6, MRE11, UBE3B, TLR2, DDX1, TSG101, WFDC2, TUBA1C, CCT7, S100A2, TUBB1, ULK1, ANAPC1, TAX1BP1, TUBB2B, SDC4, ALYREF, DUSP6, TMUB1, GTF2I, WDFY2, OPCML, TNKS2, FGFR1, CLK1, EI24, FBXL16, WDR48, USP34, PPM1B, PRKCZ, PRKCQ, FBXW11, ARPP21, BSG, TNKS, RAB11FIP1, PLD1, RBM47, TUBA3E, GMNN, EIF3K, TNFRSF10B, USP25, METTL3, DBI, ITGB6, CSNK1A1, WTAP, BAG3, DNAJB1, STMN1, PKP1, BBS2, FBXO8, TRIM3, TOPBP1, RBM8A, CAVIN4, WAC, DCAF7, HDAC7, IPO8, PTPN18, WDR1, SPRED2, EIF3D, CENPW, A1CF, ARRDC4, GRB2, HSPA1L, ITGAV, CIP2A, OTUD6A, IFNGR1, RBMS3, MYEOV, DAG1, UBAP2L, ITGB5, OGA, STIP1, MTM1, SAFB, SERPINB2, RECQL4, HNRNPA1, RIOX1, NPM1, BCAP31, TUBA4B, FTO, SNW1, CYFIP1, DEK, UBR5, PDPK1, IGF2BP3, CUL2, SAT2, GFI1, CITED2, CBFB, EP400, LMO4, DISC1, CXXC4, SESN3, TUBA3D, EIF4E2, KSR1, MMP9, WRAP53, BUB1B, SOCS7, NLRP10, NSRP1, PTK2B, PKP2, STK38, ABRAXAS1, IGF2BP1, CASP7, RAP1A, IFIT5, WWOX, EPHB2, MMP2, EIF3A, YOD1, APP, RACGAP1, FAM120A, PPARGC1A, PPFIA1, EZH2, PRDX2, STRAP, YTHDF3, NEK11, UTP14A, DYRK1B, TRIP6, USP19, TOP2A, OGG1, USP37, TPPP, PDGFB, S100P, EBNA1BP2, SIN3B, METTL14, HSPH1, NME1, CBX3, RAD50, SMO, RLIM, PPP1R12A, BRD7, ANXA2, TNFRSF1B, RNF4, CALML5, EIF3M, FBXO30, USP7, CRIP1, USP22, RHOA, KCTD5, MMP7, TERF2IP, UBE2I, ANGPTL8, DNAJB11, ATRX, YBX3, AXIN1, TSC1, NEK2, APBB1, TRIM44, EPCAM, FXR2, TRIM14, SKA3, RNF144B, RBL2, CELF1, RUVBL1, LATS2, MAGI3, SHC3, BTG1, HSPA9, TNFRSF1A, USP1, FTCD, MNT, TUBB3, EIF3I, FKBP1A, TRIM72, RBX1, IGF2BP2, MACF1, NKX3-2, PDGFRB, EIF4A1, NR6A1, DYRK1A, OTUD1, COMMD10, TUBAL3, PTPRF, PSMG1, PDCD1
